Paper: PMC9829185
Gene lists read by software from the paper's tables and supplementary files (Rummagene). Names were converted to human gene symbols, whatever the organism studied; row order is not kept.

Column: pgen.1010557.s024.xlsx-S7-Unnamed_2
Caption: loci harboring known genome-wide significant OSA associations in the discovery sample (Tables 3 and **S7**)  Full results of pleiotropy tests between eQTLs and OSA traits in three known OSA GWAS loci at the eQTL p-value < 5e-8.(XLSX)  Click here for additional data file
Genes (25): TACR2, C17orf114, MINK1, RNF167, SLC25A11, ZNF232, ENO3, IL18RAP, HKDC1, TSPAN15, HK1, KIF1C, PLD2, USP6, IL18R1, SLC9A2, CAMTA2, GP1BA, CHRNE, INCA1, VMO1, C17orf107, SLC52A1, IL33R, SPAG7
